Paper: PMC12882164
Source: Rummagene, which extracts columns of genes from supplementary tables. Genes are given as human symbols even where the study used another organism, and not in the table's order.

Column: 10020_2025_Article_1415.nxml-Table_3-Interaction
Genes (15): B2M, BICD2, CD81, EXOC3, LRRC59, NEK4, NEMP1, NEURL4, NUP155, NXF1, RAB5A, RAN, RANGAP1, RCC1, TMPO

Column: 10020_2025_1415_MOESM2_ESM.xlsx-Table_S1-gene; 10020_2025_1415_MOESM2_ESM.xlsx-Table_S1-Gene_stable_ID
Genes (202): AGAP4, AMY1B, ANKRD20A1, ANKRD30BL, ARHGAP11B, BOLA2, CCDC144A, CHRFAM7A, CLEC18A, CNTNAP3C, CSNK2A3, CT45A2, CT45A6, CT45A7, CT45A8, CT47A10, CT47A11, CT47A12, CT47A4, CT47A5, CT47A6, CTAGE6, CTAGE9, DEFB130A, DEFB131A, DUX4, EIF3C, FAM86B1, FAM90A10, FAM90A14, FAM90A16, FAM90A17, FAM90A18, FAM90A19, FAM90A22, FAM90A23, FAM90A7, FAM90A8, FAM90A9, FBXW10, FOXD4L1, FOXD4L4, FOXD4L5, FOXD4L6, FRG2B, GAGE12B, GAGE12C, GAGE12D, GAGE12E, GAGE12F, GAGE12G, GAGE12H, GAGE12J, GAGE13, GGTLC3, GOLGA6L1, GOLGA6L22, GOLGA6L6, GOLGA8F, GOLGA8H, GOLGA8M, GOLGA8S, GPHRB, GTF2H2, H2BC12L, HNRNPCL1, HNRNPCL3, HSFX2, KIR2DL1, LIMS4, LOC102723451, LOC102723475, LOC102723553, LOC102723996, LOC102724023, LOC102724159, LOC102724200, LOC102724334, LOC102724428, LOC102724560, LOC102724594, LOC102724652, LOC107983987, NANOGP8, NBPF10, NBPF14, NBPF15, NBPF19, NBPF26, NOMO1, NOMO2, NPIPA6, NPIPA8, NPIPA9, NPIPB7, NPIPB8, NPIPB9, NUDT4B, OPN1MW, OPN1MW3, OR11H1, OR2A4, OR2A42, OR4F16, OR4F21, OR4F29, OR4F3, OR4F5, OR4M2B, OR4N4C, PLGLB1, PLGLB2, POTEB, POTEE, POTEH, PPIAL4A, PPIAL4E, PPIAL4H, PRAMEF9, PRR20A, PRR20B, PRR20C, PRR20D, PRR23D1, RGPD1, RGPD2, RGPD4, RGPD6, RIMBP3, RUMY2, RUMY3, RUMY4, SCGB1C2, SERF1B, SLC35G4, SLX1B, SMN2, SPACA5B, SPANXC, SPATA31A3, SPATA31A5, SPATA31A7, SPDYE16, SRGAP2B, SRGAP2C, SULT1A4, TAF11L10, TAF11L3, TAF11L4, TAF11L5, TAF11L6, TAF11L7, TAF11L8, TAF11L9, TBC1D28, TBC1D3, TBC1D3B, TBC1D3C, TBC1D3D, TBC1D3E, TBC1D3F, TBC1D3I, TBC1D3L, TMEM191B, TP53TG3, TP53TG3D, TPTE, TVP23B, UBTFL1, UGT2B28, USP17L1, USP17L10, USP17L11, USP17L12, USP17L13, USP17L15, USP17L17, USP17L18, USP17L19, USP17L2, USP17L20, USP17L21, USP17L22, USP17L24, USP17L25, USP17L26, USP17L27, USP17L28, USP17L29, USP17L3, USP17L30, USP17L4, USP17L5, USP17L8, WASHC2A, XAGE1A, XAGE1B, ZNF492, ZNF705G, ZNG1B, ZNG1E, ZNG1F

Column: 10020_2025_1415_MOESM2_ESM.xlsx-Table_S1-Gene_name
Genes (191): AGAP4, AMY1B, ANKRD20A1, ANKRD30BL, ARHGAP11B, BOLA2, BOLA2-SMG1P6, CCDC144A, CHRFAM7A, CLEC18A, CNTNAP3C, CSNK2A3, CT45A2, CT45A6, CT45A7, CT45A8, CT47A10, CT47A11, CT47A12, CT47A4, CT47A5, CT47A6, CTAGE6, CTAGE9, DEFB130A, DEFB131A, DUX4, EIF3C, FAM86B1, FAM90A10, FAM90A14, FAM90A16, FAM90A17, FAM90A18, FAM90A19, FAM90A22, FAM90A23, FAM90A7, FAM90A8, FAM90A9, FBXW10, FOXD4L1, FOXD4L4, FOXD4L5, FOXD4L6, FRG2B, GAGE12B, GAGE12C, GAGE12D, GAGE12E, GAGE12F, GAGE12G, GAGE12H, GAGE12J, GAGE13, GAGE2E, GGTLC3, GOLGA6L1, GOLGA6L22, GOLGA6L6, GOLGA8F, GOLGA8H, GOLGA8M, GOLGA8S, GPHRB, GTF2H2, H2BC12L, HNRNPCL1, HNRNPCL3, HSFX2, KIR2DL1, LIMS4, NANOGP8, NBPF10, NBPF14, NBPF15, NBPF19, NBPF26, NOMO1, NOMO2, NPIPA8, NPIPA9, NPIPB7, NPIPB8, NPIPB9, NUDT4B, OPN1MW, OPN1MW3, OR11H1, OR2A4, OR2A42, OR4F16, OR4F21, OR4F29, OR4F3, OR4F5, OR4M2B, OR4N4C, PLGLB1, PLGLB2, POTEB, POTEE, POTEH, PPIAL4A, PPIAL4E, PPIAL4H, PRAMEF9, PRR20A, PRR20B, PRR20C, PRR20D, PRR23D1, RGPD1, RGPD2, RGPD4, RGPD6, RIMBP3, RUMY2, RUMY3, RUMY4, SCGB1C2, SERF1B, SLC35G4, SLX1B, SMN2, SPACA5B, SPANXC, SPATA31A3, SPATA31A5, SPATA31A7, SPDYE16, SRGAP2B, SRGAP2C, SULT1A4, TAF11L10, TAF11L3, TAF11L4, TAF11L5, TAF11L6, TAF11L7, TAF11L8, TAF11L9, TBC1D28, TBC1D3, TBC1D3B, TBC1D3C, TBC1D3D, TBC1D3E, TBC1D3F, TBC1D3I, TBC1D3L, TMEM191B, TP53TG3, TP53TG3D, TPTE, TVP23B, UBTFL1, UGT2B28, USP17L1, USP17L10, USP17L11, USP17L12, USP17L13, USP17L15, USP17L17, USP17L18, USP17L19, USP17L2, USP17L20, USP17L21, USP17L22, USP17L23, USP17L24, USP17L25, USP17L26, USP17L27, USP17L28, USP17L29, USP17L3, USP17L30, USP17L4, USP17L5, USP17L8, WASHC2A, XAGE1A, XAGE1B, ZNF492, ZNF705G, ZNG1B, ZNG1E, ZNG1F

Column: 10020_2025_1415_MOESM2_ESM.xlsx-Table_S2-Gene_name
Genes (27): ANKRD20A1, ANKRD30BL, ARHGAP11B, BOLA2-SMG1P6, CCDC144A, CLEC18A, DEFB131A, DUX4, EIF3C, FAM90A7, GOLGA6L6, GPHRB, NBPF10, NBPF14, NBPF15, NBPF19, NBPF26, NOMO2, NPIPB9, OR4N4C, POTEH, RGPD1, RGPD2, RGPD4, SRGAP2C, TPTE, ZNG1B

Column: 10020_2025_1415_MOESM2_ESM.xlsx-Table_S7-gene_name
Genes (34): ANKRD20A1, CLEC18A, CTAGE6, EIF3C, LDOC1, LOC102723655, NBPF10, NBPF14, NBPF19, NBPF26, NPIPB9, RGPD1, RGPD2, RGPD5, RGPD6, RGPD8, SPANXC, TBC1D3B, TBC1D3D, TBC1D3G, TBC1D3H, TBC1D3I, TBC1D3L, TCAF1, TCAF2, TP53TG3, TP53TG3B, TP53TG3C, TP53TG3E, TP53TG3F, USP17L2, XAGE1A, XAGE1B, ZNG1B

Column: 10020_2025_1415_MOESM2_ESM.xlsx-Table_S10-genes
Genes (7): AARS1, ABCB10, ACTR3, AGPAT5, ARHGEF35, CTAGE15, CTSB

Column: 10020_2025_1415_MOESM2_ESM.xlsx-Table_S11-GH17J036148
Genes (6): CCL3, CCL3L3, CCL4, LYZL6, PEX12, TBC1D3B

Column: 10020_2025_1415_MOESM2_ESM.xlsx-Table_S11-GH17J036154
Genes (8): CCL23, CCL3, CCL3L3, CCL4, CCL4L2, CCL5, GGNBP2, TBC1D3B

Column: 10020_2025_1415_MOESM2_ESM.xlsx-Table_S11-GH17J036149
Genes (10): CCL23, CCL3, CCL3L3, CCL4, CCL5, GGNBP2, TAF15, TBC1D3B, TBC1D3G, TBC1D3H

Column: 10020_2025_1415_MOESM2_ESM.xlsx-Table_S12-Unnamed_4
Genes (5): FAM90A23, NBPF10, NBPF14, NBPF19, RGPD6

Column: 10020_2025_1415_MOESM2_ESM.xlsx-Table_S12-Unnamed_10
Genes (8): EIF3C, LOC128966684, NBPF14, NBPF26, NPIPB9, RGPD1, RGPD6, TBC1D3B

Column: 10020_2025_1415_MOESM2_ESM.xlsx-Table_S12-Unnamed_16
Genes (8): ANKRD20A1, CLEC18A, LDOC1, NBPF10, NBPF26, NPIPB9, SPANXC, USP17L2

Column: 10020_2025_1415_MOESM2_ESM.xlsx-Table_S12-Unnamed_34
Genes (5): CTAGE6, NBPF10, TCAF1, XAGE1A, ZNG1B
